Gene lists read by software from the paper's tables and supplementary files (Rummagene). Names were converted to human gene symbols, whatever the organism studied; row order is not kept.

Genes (5): RASD1, BNIP3, CHFR, DAPK1, RASSF1
Column: cas0103-1907.nxml--Gene
Caption: in MM and identified certain key genes, including RAS, dexamethasone-induced 1 (RASD1), listed in **Table 3**  Genes epigenetically silenced in multiple myelomaCDKN2A (p16INK4A)CDKN2B (p15INK4B)CHFRRASSF1ADAPK1BNIP3RASD1

Paper: PMC3533800
